Paper: PMC12312118
Source: Rummagene, which extracts columns of genes from supplementary tables. Genes are given as human symbols even where the study used another organism, and not in the table's order.

Column: mmc2.pdf-6-Unnamed_0; mmc2.pdf-7-Unnamed_0; mmc2.pdf-15-Unnamed_0; mmc2.pdf-16-Unnamed_0; mmc2.pdf-17-Unnamed_0
Genes (10): IL10, CCL2, IL4, IL17A, TREM2, NEFL, IL6, CX3CL1, VEGFA, BDNF
